Source: Rummagene, which extracts columns of genes from supplementary tables. Genes are given as human symbols even where the study used another organism, and not in the table's order.

Genes (5): ATF2 SP1 YAP1 YBX1 ZNF143
Column: cdr-2-490.nxml--Transcription_factors
Caption: phase II drug metabolizing enzymes, phase III drug efflux transporters and other cytoprotective genes[35]. **Table 2**  NRF2 controlled proteins that mediate drug resistanceNQO1CYP1B1CBR1AKR1B1AKR1C1GSTA1GSTM1GSTP1UGT1A1UGT2B7MRP1MRP2MRP3MRP4MRP5BCRPSLC7A11SLC3A2SLC16A6

Genes (17): ABCC3 ABCC4 ABCC5 ABCG2 AKR1B1 AKR1C1 CBR1 CYP1B1 GSTA1 GSTM1 GSTP1 NQO1 SLC16A6 SLC3A2 SLC7A11 UGT1A1 UGT2B7
Column: cdr-2-490.nxml--Proteins_regulated_by_NRF2

Paper: PMC8992506
